Paper: PMC5580709
Source: Rummagene, which extracts columns of genes from supplementary tables. Genes are given as human symbols even where the study used another organism, and not in the table's order.

Column: supp_gr.211649.116_Supplemental_Table_S2.xlsx-Suppressors-Supplemental_Table_2_List_of_toxicity_modifiers_for_the_20_OMIM_ORFs_based_on_Z-scores; supp_gr.211649.116_Supplemental_Table_S2.xlsx-Enhancers-Supplemental_Table_2_List_of_toxicity_modifiers_for_the_20_OMIM_ORFs_based_on_Z-scores; supp_gr.211649.116_Supplemental_Table_S1.xlsx-Raw_data-Supplemental_Table_1_Barcode_counts_of_yeast_deletions_for_the_20_OMIM_ORFs
Caption: Supplemental Material
Genes (18): BMP15, SCNN1B, ABCB7, CALCR, APOL1, LYZ, CLINT1, MERTK, HSD11B1, CFH, ICOS, ACVR1, CNBP, RAG2, OPTN, MTTP, GSDME, ANG
